Gene lists read by software from the paper's tables and supplementary files (Rummagene). Names were converted to human gene symbols, whatever the organism studied; row order is not kept.

Genes (19): SLC7A6 BCL2 CASP9 ANPEP CASP3 CLDN1 YWHAZ CASP8 HMBS ATP1A1 CASP6 MUC2 SLC1A4 CASP1 SI SLC2A2 OCLN CASP2 TJP1
Column: main.nxml--Gene
Caption: in this study were either sourced from literature or newly designed as shown in **Table 1**  Sequences of primers used for quantitative real-time PCRCASP1CASP2CASP3CASP6CASP8CASP9BCL2IgGIgMMUC2MUC5acOCLNTJP1CLDN1APNASCT1b0,+ATB0ATGLUT2LAT1ATP1A1PepT2SIy+LAT1y+LAT2HMBSYWHAZ

Paper: PMC7936145
